Paper: PMC6300566
Gene lists read by software from the paper's tables and supplementary files (Rummagene). Names were converted to human gene symbols, whatever the organism studied; row order is not kept.

Column: fnins-12-00933.nxml--Gene
Caption: lithium sensitive interactomes that may be important in modulating lithium effect on disease. Table **3**  Gene counts normalized by pathway number for genes appearing at intersection of interactomes and pathwaysMAPK3APPTP53RAC1PSEN1PLCB3PLCB2PLCB1PPP3CCPRKACBITPR1PPP3CAPRKACGNOS1PLCB4PRKACACYCSHTR2ANOTCH1GAPDHMAP2K1BAXGRM1TNFGNAQGNG2ITPR3CDK5FYNIL1BITPR2PRKCAPPP3CB
Genes (9): BDNF, BPNT1, DISC1, DIXDC1, FBP1, GSK3A, GSK3B, INPP1, PGM1

Column: fnins-12-00933.nxml--Unnamed_0
Genes (33): APP, BAX, CDK5, CYCS, FYN, GAPDH, GNAQ, GNG2, GRM1, HTR2A, IL1B, ITPR1, ITPR2, ITPR3, MAP2K1, MAPK3, NOS1, NOTCH1, PLCB1, PLCB2, PLCB3, PLCB4, PPP3CA, PPP3CB, PPP3CC, PRKACA, PRKACB, PRKACG, PRKCA, PSEN1, RAC1, TNF, TP53

Column: Data_Sheet_2.XLSX-DiseaseGeneMatrix0_3_1-Genes
Caption: We hope that the results described in this paper and more detailed **Supplementary Material**  Click here for additional data file
Genes (188): ADAM10, ADAM17, ADRA1A, ADRA1B, AGTR1, AKT1, APH1A, APH1B, APOE, APP, ARHGEF3, ATF6, BACE1, BAX, BCL2, BCL2L1, BDNF, C8A, C8B, C8G, CACNA1B, CALM1, CALM2, CALM3, CALML3, CALML4, CALML5, CALML6, CAMK2G, CASP3, CAT, CDC42, CDK5, CDK5R1, CHRM1, CHRM3, CHRM5, CREBBP, CYC1, CYCS, DCC, DGKB, DGKH, DGKI, DLG2, DRD1, DRD2, DRD3, DRD4, DUSP1, EGR1, EIF2AK3, ERN1, F2, F2R, F2RL2, FYN, GABRB1, GAPDH, GFRA1, GHR, GLI3, GNAI1, GNAI2, GNAI3, GNAO1, GNAQ, GNB1, GNB2, GNB3, GNB4, GNB5, GNG10, GNG11, GNG12, GNG13, GNG2, GNG3, GNG4, GNG5, GNG7, GNG8, GNGT1, GNGT2, GRB2, GRIA1, GRIA2, GRIA4, GRIN1, GRIN2A, GRIN2B, GRIN2C, GRIN2D, GRM1, GRM5, GSK3B, HRAS, HRH1, HSPA1A, HSPA5, HTR1A, HTR2A, HTR2B, HTR2C, HTR7, IL1B, IL6, ITIH5, ITPR1, ITPR2, ITPR3, JUN, LPAR2, LRP2, LSAMP, MAN1C1, MAOA, MAP2K1, MAP2K2, MAP2K3, MAP2K6, MAP2K7, MAP3K1, MAPK1, MAPK13, MAPK14, MAPK3, MAPT, MAST4, ME1, MPP7, MYOM2, NAE1, NCAM1, NCSTN, NDUFAB1, NDUFS2, NEFH, NGF, NGFR, NOS1, NOTCH1, NTSR1, PCGF5, PCNX2, PHF21A, PLCB1, PLCB2, PLCB3, PLCB4, PLG, PPP3CA, PPP3CB, PPP3CC, PPP3R1, PPP3R2, PRKACA, PRKACB, PRKACG, PRKCA, PRKCB, PRKCG, PRPH, PSEN1, PSEN2, PTGS2, RAB5A, RAC1, RAF1, RHOA, RTN4, RYR3, SDHA, SDHB, SLC18A2, SLC1A2, SLC6A4, SNCA, SNTB1, SOD1, SOS1, SYN3, TBXA2R, TNF, TP53, TPH1, TRAF6, UQCRFS1
